Paper: PMC12905569
Gene lists read by software from the paper's tables and supplementary files (Rummagene). Names were converted to human gene symbols, whatever the organism studied; row order is not kept.

Column: jmir_v28i1e80958_app2.xlsx-Mapping_of_Subreddits_to_ICD-10-ICD-10_code_lvl_2
Genes (6): F5 ATP5PF F8 F2 F3 F9

Column: jmir_v28i1e80958_app2.xlsx-ICD-10_Diagnostic_Criteria_Tio-Code3
Genes (7): F7 F5 ATP5PF F2 F9 F3 F8
